Source: Rummagene, which extracts columns of genes from supplementary tables. Genes are given as human symbols even where the study used another organism, and not in the table's order.

Genes (2422): BRS3, INTS8, SNRPN, MRPS26, IGFBP1, COG3, SUZ12, TNFAIP3, ELAVL2, RAD50, WNT1, BMPR1A, DAXX, MTA2, ACVR2A, RND1, MRPS18B, SH3GL2, LIN52, DAB2, PENK, INO80D, FOXK2, GOLGA4, BRCA1, BBS2, RPS4X, SH3KBP1, EREG, ARID4A, TRAPPC6B, EIF2S2, FGF4, CCT5, PTK2, UTP11, GATA4, CCNT1, POLR3D, CWC15, PIK3C2A, POLR1A, NEK2, PAF1, RAB3GAP1, SPRTN, TTF1, EIF4EBP1, POLR2B, TEAD4, AXIN2, NDUFS6, COPZ2, SEMA4D, WDR35, ITK, AGTR1, SNUPN, JARID2, TUBGCP5, PRPF8, ADRB1, MRPL30, RIPK2, UBXN6, LIG1, NDUFB9, ANAPC16, CENPK, RAD9A, KIFAP3, PRMT5, KAT8, CDC37, RAD51D, MED20, MAP1LC3C, IL7R, AP1S1, SHC4, RING1, NDUFA11, DYNC1I2, MSH3, NID1, NDE1, NDUFS7, DCP1A, AGFG1, HSD17B4, RGP1, LMO2, PROC, FASLG, AP2A2, PSMA8, HMGB1, RAB11FIP2, ATG5, H2BC9, ELL2, ITGA4, FMR1, IQCB1, UTP18, VPS51, BSG, STING1, RELN, MNAT1, KMT2A, IL2RG, PSMB6, PPARG, PRIM1, IFT46, STON2, THOC3, HNRNPU, FNBP1, IL1R2, SUGT1, ADORA2B, PRMT1, RAB5B, KMT2C, THOC2, CDC7, NDUFAF5, CDT1, GABARAPL2, APOA2, NUP133, RMI2, EAF1, RASGRF1, PAFAH1B3, ACTG2, DOCK1, PEX13, FOXK1, RAPGEF1, USP43, NDUFAF7, SKA1, FANCA, COPA, TAF15, WDR19, RSF1, EXOC1, RIPK1, EXOSC5, EXOSC6, LIN54, TP53BP2, PPFIA3, MAP2K1, PLCB2, TUBGCP3, AURKB, PDGFA, TNKS2, NOP14, TP53INP1, ING2, RPL34, FXR2, GTF2H4, TBL1X, POLR2K, MTA1, UBR2, FZD4, RAB5C, CLP1, ACIN1, DDX42, CCDC8, NDUFC2, UNKL, LDLRAP1, GNA14, SUMO2, NAPA, IFT56, XRCC1, MED10, BABAM2, BLNK, FBXW11, MMP9, MEF2D, CCNH, NDUFV2, BEX3, EGFR, SOCS3, NCKAP1L, NTF3, NDP, KIF2C, RFC1, CEP97, UTP6, IFT122, SEC22A, ACTN1, INO80B, CD44, UBE2C, MRPL50, TSC1, TRAF7, POLD4, EIF3G, TYK2, CKAP5, GFRA4, SMARCA5, SELE, WASL, EIF3D, GPS2, FGFR3, SOS2, DDB2, TPM2, UNC93B1, SH2D2A, STUB1, SDC4, RAB7B, OPTN, TNNI3, ERCC6, FGF17, EXOSC7, TMEM67, SNRNP40, RNF128, COPS2, PAFAH1B2, SH3GL3, MEPE, GTF3C3, CASC3, NPLOC4, NDUFS3, LYN, VPS53, SUPT4H1, MLLT3, FYN, NFKBIA, GPR161, RPL4, AGTR2, SPP1, B9D2, GLP1R, TTBK2, DCUN1D3, TADA3, TMOD3, LCK, PSMB8, CBX8, TLE3, WAC, SH2D1A, RHO, AMPH, SQSTM1, RGS6, GTF3C4, TLN1, E2F1, MED15, SNRPA, HNRNPM, FBL, INPP5D, ACTN3, GTF2E2, GGA1, PSMB4, GNG13, SOCS5, CSTF2, F8, ECI2, PELI2, PSMD11, NCAM1, EMG1, DET1, UTP25, ARHGDIB, RUVBL1, BRF1, SLAMF6, MAG, ATG3, COL7A1, ATG16L1, PSMA7, MCM8, VAMP3, BUB1B, TCTN2, IL5, PSMD5, IKBKE, KAT6B, PSMD1, TCF7, CEP89, RPS20, L3MBTL2, TBC1D25, HNRNPA2B1, MRPL36, DCLRE1A, TRAPPC11, ANOS1, PPIL1, DTL, INTS12, IFNG, UBE2L6, RAB33B, MRPL9, GSK3B, GNG7, TRAPPC4, F2, NECAP1, MYF6, TYSND1, H2AC12, PKN2, GRIN2A, FBXL4, SF3B2, SPC25, RPS10, CTNND1, EDC4, TANK, VPS29, ASB6, TP63, SHH, RIPK3, TUBGCP6, WASF1, FGF2, DCTN3, GNG10, AKAP9, GABBR1, IHH, ZNRF2, AP1M1, SEC24D, RBBP4, CUX1, RAD52, HAUS1, RAB8B, RPRD1B, HUS1, MYL4, RNF7, PDS5A, AP2B1, SGK2, FYB1, HEATR1, TLE1, EXOSC3, VLDLR, MYH1, SNRNP27, PLAU, PDCD7, NCF4, MAP1LC3A, TLR9, CCT4, GNAT1, TNFSF10, CUL4A, LSM1, AAAS, JADE2, STIP1, DNA2, PPP1CC, BORA, CDH2, RPL28, PIK3R3, CNTRL, SUDS3, CTNNA1, RBBP5, SCFD1, NDUFV1, CCT6B, NDUFB2, CPSF1, RPP30, DCTN5, PIK3R2, WDR20, MCM2, UPF3B, APOC2, ELMO1, GDI1, DLGAP1, INTS9, THBD, ARL6, ITGA3, ARID2, CD247, WDR3, NAPG, PRPF38A, MT-ND4, DCAF13, FZD3, NFKBIE, FBXL3, GTF3C5, NDUFA9, DHH, NUP43, ESR1, DVL2, STX6, PTH2, SMAD1, ANAPC15, DNAJA2, INTS3, HCFC1, SUMO3, SMARCAL1, CD72, ECSIT, UBA3, EHMT2, DCTN4, SGIP1, NDUFA1, M6PR, TAB2, UFD1, SRSF4, CCNE2, SLC16A3, INTS13, SLU7, RAD1, ORC3, POLR2H, DAB1, FANCE, ACVR1B, DNAJC6, PTGES3, PICALM, NOD1, VHL, GNAT3, SMARCC2, SRSF9, RPS18, UBTF, NUP205, MARK3, MGA, POLR3A, GNAS, CAB39, ODF2, NFKBIB, ELMO2, STRADA, AMER1, NOL11, NDUFS4, CDH1, DACT1, CC2D2A, NRP1, POLR1G, BDP1, UBA7, EXO1, DNM1, KCNJ6, RAB7A, SIN3B, MRPL1, ATM, SPSB3, SEC22B, MED13, CBL, ADAM23, CDKN2C, NCK2, SOX17, PAPOLA, MTREX, INHBA, YOD1, CHD4, ROR1, TUBB4A, CEP290, IRAK2, UBE2B, SART1, JAK2, ACTR5, BANP, SKA2, TGFB1, PLXNA4, PSMD2, LIN7C, MED8, STX3, PUF60, FANCI, FST, SMARCE1, NDUFAF1, IL2RB, INTS6, MRPS14, RAMP2, DCAF4, MSL3, EXOC5, SF3B6, SNAPC1, TRAPPC8, AKAP5, SNRPA1, RAC2, KDR, PPP2R2A, NEDD4, CD3G, ADAM22, PARVA, RPL29, CEP78, RPS29, COG1, RAB11FIP3, TNNT2, CDKN2B, NDUFAF2, CCNB3, PSMF1, TAF11, GNAI3, YAP1, KGD4, TRAPPC12, IFNGR1, BCL2, TRAPPC2, BNIP1, AIP, ZAP70, FADD, CPSF3, DDX49, FGF16, VANGL1, TICAM1, HIPK2, EPS15, STAM, RPL10L, OCRL, PARVG, TADA2B, FGFR1, RNGTT, PTTG1, KIF18A, MAD1L1, DIABLO, MCM4, RPA2, MRPL3, FGF5, EGF, STAG2, MZT1, EIF4E, CCT7, GEMIN8, UIMC1, STX10, E2F4, MCM3, RPSA, ELL3, TPM4, WLS, CD14, PEX7, DDX39A, JADE3, LIN7A, NOL6, GFM2, POLR2F, SHARPIN, JADE1, LGI4, IL4, PCNA, RPL35, ACTR3, RMI1, NUDT21, MIA3, RANGAP1, CPSF2, TRAPPC2L, TAF2, GTF2H3, DERL1, LTBR, MRE11, REPS1, NUP93, KIF2A, IFT52, COPB1, EIF2B4, NXF1, IRF3, CD80, HJURP, GNB2, DST, MRPS35, MAP2K6, RRN3, SARNP, UNC13B, RBM17, NDEL1, GNGT1, MRPL15, HAUS6, CDK12, SOX9, PSMA3, CCNA1, CEP135, MCRS1, CHTOP, NDUFB11, RPS27L, MED14, SERPINC1, HAUS5, NGFR, FBXW7, APOE, PSMD4, AP2A1, MRPS15, RPS13, NDUFAF3, ICE2, CEP152, ARRB2, KMT2D, IL13, NLRP3, NINL, EXOSC9, SMG6, PSMD6, ARHGAP35, TAF9B, INTS10, RNF146, OPRM1, CCNA2, UBE3A, LDLR, MRPS11, HAUS4, MRPL2, ARNT, ITSN1, COPS5, RABGGTB, AKT2, FOXO3, DDX39B, TCTN3, E2F3, EXOSC1, DCAF8, ELAVL1, ACTR8, RAB13, U2SURP, SAR1B, RNPC3, AURKA, ITGAV, IFT54, CCT3, IL9R, HERC6, COPB2, LMO1, MRPL14, POLR3K, RELA, CD40LG, ZC3H8, CTLA4, APBB1, CISH, CHM, KSR1, NOP58, SREBF2, RIOK2, IFT22, RPL6, ITSN2, SNRPD3, CACNG2, GRB2, RPL11, TERB1, GDI2, UBOX5, GEMIN5, NUMA1, XPC, SEC13, DAP3, AGT, CASP10, MRPL27, CDC20, SEC22C, SMAD4, PAXIP1, RAD9B, PRICKLE1, TAF1D, CD3D, FGF10, STX16, ACOX2, GCC1, ESPL1, KAT5, DCTN1, SF3B3, DCUN1D2, REV3L, BRF2, NLGN4X, AMFR, DIAPH1, TSC2, KEAP1, DCTN2, PSMA4, PPP2R5A, COPS3, SYVN1, GGA2, CDCA5, CD3E, SNAP29, DCAF11, WWP1, MAD2L1, GNPAT, PLXNA3, TUBB4B, MAGOHB, MRPL24, RPP38, ILK, IL1A, WAPL, RPL22, BRPF1, ARPC5, CD79A, PPARA, NAPB, IL1RAP, PEX2, TRAF6, TEAD2, MDC1, GAB2, XAB2, SF3B1, GAB1, FOXH1, SNAP91, HSP90AA1, ACTR1A, RFC2, RBBP7, RBBP8, TIPIN, NEDD8, SRSF2, PSMD12, FGF1, PLAT, EIF2S1, GNG8, TNNC2, FLT4, SNRNP35, IL33, RAB19, GATA2, COPE, HACE1, TRIP10, ENAM, GTF2H5, KANSL2, TBX5, MED16, KIF2B, UTP14A, TAL1, DCUN1D4, SIN3A, LIG3, XRN1, PWP2, RFC3, ROCK1, EIF2B1, CDK7, REST, CAPZB, ANAPC5, PHF1, LSM6, BET1, DERL3, AKT3, SMC3, TUBA1B, ARID4B, FBXL7, MYLIP, AP1G1, APP, RCOR1, NOX3, MED30, MAVS, RABEP1, KDM4A, POLR3C, PSMD7, CENPA, GTF3A, GADD45GIP1, BIN1, STRAP, MRPL11, RGS11, FANCC, POLE2, COG5, KLHL21, LEF1, UBE2Z, IRAK1, IFT172, RFC5, EXOSC10, MRPL18, CDC40, MED27, F2RL1, XPO1, OGT, MRPS28, EPHB2, S100B, ZFP36L1, SETD1A, PRKCQ, JAK1, UBA2, HIF3A, WNT5A, MRPS34, USP33, ACTN4, KSR2, RABGEF1, STX1B, STXBP1, CEP76, RNF139, CARM1, EGLN3, MYSM1, CDK1, ANAPC1, PRPF6, BDNF, KCNJ4, CAMK2B, SRSF7, TJP1, MAPRE1, BUD31, CR2, PPP2R5C, GNAZ, INPPL1, SNAP25, SKIC8, SAP30L, NDUFS2, NCKIPSD, HSF1, ABRAXAS1, C4A, FANCL, TMED7, PAFAH1B1, OBSL1, XRCC3, GAPVD1, MRPS22, PEX26, PCBP1, CENPF, CARMIL1, POLA2, FAM20A, SERPIND1, UBE2Q1, F2R, SMARCD1, FGFR4, APC2, PTPN11, ATG10, CTNNBIP1, EIF2B3, EIF4G2, NDUFA13, EIF3H, WBP11, FEM1B, RIC1, SMN1, INO80E, DSN1, TAF4, WNT3, SARM1, ARFIP2, SNRPE, ITGB4, RPL23, RPRD2, NELFA, SERPINB2, NPHP1, VPS52, MYF5, ARHGEF6, SNRPD1, TLR8, DHX37, GP1BB, PATL1, MTF2, DCTN6, AP4E1, CLSPN, PSMC2, SHOC2, BUB3, NDUFA3, RAB18, NEIL1, RNF31, LCP2, NBN, IGF1R, HAUS2, CUL4B, ITGA8, VWF, EXOSC2, TERT, AFF4, MED26, PIAS4, TMED10, GTF2A1, NCBP2, UTP4, CTNNBL1, ITGB6, RHOA, IGFBP3, FGF18, CYFIP2, PELI1, RPS9, SYK, RET, CEP41, LSM7, THOC1, KAT2A, STXBP2, GNAO1, PSMD13, STAMBP, FANCM, NRG1, PRKN, SMARCA4, SSRP1, HERC5, MRPL46, VPS45, SCLT1, POLE3, NUP50, EED, HAUS7, CDK2, OIP5, HNRNPF, SDC1, PPIL4, SMURF1, CCNT2, MED12, KAT7, RPS27A, IRS1, MYC, TP53BP1, COPZ1, UBE2T, UBE2J2, CDON, COG8, ERLEC1, MYL3, MRPL13, LAMB2, ANAPC2, SOCS1, CHUK, NCOA1, NR1H4, FUBP1, PGR, FAM20C, NUP54, INTS1, SYT2, MYH3, SRSF6, AMOTL1, PEX5, PMS2, SUMO1, POLI, IL6R, SEC16B, LGI1, BCAR1, UBE2W, IFT27, SFI1, ORC4, FBXO5, DCP1B, MRPL35, PTH, PSME1, RNF41, EXOC2, FOXA1, HHIP, INS, ARPC3, CSF2RB, WDR46, TAF4B, TRAPPC13, SMAD9, VAV1, GMNN, DYNC2I1, RXRB, WDR24, PNO1, NID2, KIF3B, IL13RA2, RAB4A, BCAS2, RNF8, GLP2R, MDM2, HIF1A, GFM1, EIF4A2, ERCC3, NCF2, MDM4, ARAF, HUWE1, TNFSF14, AREL1, WIPF2, NUP155, UBE2I, PIK3R5, MED31, ASXL1, GRIK5, PSMA1, POLN, MEN1, PAIP1, CAMK2A, TOPBP1, UBE2K, KDM1A, CREBBP, MAP3K14, TXNL4A, TNF, RAB9A, MYOG, ARF4, ATR, NUP62, ARHGEF12, TIMP1, EFNB2, POLH, KANSL3, PARN, STRADB, SYNJ1, RABGGTA, UCHL3, WDR36, CBX2, CPSF4, MRPL52, DNAJA4, KIF27, RTN4, SOS1, EIF3J, EXOC4, TCEA1, KLHL42, TMF1, POLR2D, NDUFA12, GOSR2, RAE1, CITED2, PHF8, MRPS17, SKP2, PSMB7, MYB, NEDD4L, RAB9B, AHCTF1, RNF111, GPKOW, SEC24C, MYO6, RBM5, LTB, C2CD3, RPL36, CD4, MSH2, RPAP2, IGFBP4, SRF, SETD1B, RAB3GAP2, CDC34, WIPF1, S100A12, SLC16A1, NDC1, STAT4, USO1, SF3A3, CEP164, MRPL54, IKBKG, TPM3, CPLX1, EIF4H, MALT1, CFL2, KL, NR1I3, BRIP1, UBE2U, PEX6, SPSB4, WDR5, CSNK1A1, AHRR, RPS5, ITGB7, GBF1, POLB, MBD6, NELFE, GORASP1, AP4S1, SOST, HAT1, ERCC4, IL10, NUP210, H2AC7, CDC16, EDC3, KLHL25, AP2S1, MRPL47, REL, SRRT, CDC6, TLR7, NOC4L, PRPF4, GCC2, SRSF5, ARFGAP3, IFT43, PML, XPA, ATG7, IFT25, ACTB, PSMB5, USE1, DVL3, UBR1, NCOA3, FOXM1, EGLN1, RYBP, WASF2, NDUFB5, NGF, CENPL, VANGL2, PTPN12, PSMB1, SYF2, RBM8A, MYL11, CEP63, EXOSC8, PPP2R1B, H2AZ2, NUF2, GATAD2A, WNT16, TRIP12, RTF1, DKK2, NOB1, CENPM, CSTF3, CENPC, CCM2, PRIM2, TEAD3, SAG, PDPK1, HERC3, SAP18, NIPBL, PIK3R1, CDKN1B, TAF7, CENPW, LIF, FGF6, AGXT, WIPI2, ORC6, CEP70, DYNC2H1, CRKL, DRAP1, ACTN2, FBF1, LTN1, PKN1, TRAPPC5, TOP3B, JUP, PSMB11, NDUFAF6, CENPI, RAB6A, WDR75, DNMT3A, ASH2L, SMARCA2, DLG4, SGK1, IFT80, AGPS, IGF1, CENPT, IL1R1, RBMX, SUPT5H, ARF5, CD28, TUBGCP4, RPS21, FNBP1L, GGA3, MRPL32, ZFAND6, FBXL19, POLK, CCNB2, RINT1, WDR48, NDUFA7, SLC25A30, IL4R, RANBP2, CBLB, FAN1, IFNB1, ARCN1, DVL1, PSMD8, CD8A, ITGB3, RIGI, CCND1, CD79B, MIA2, MYO5B, STK11, ACOX1, TPM1, GATA1, GATAD2B, FZD7, TCTN1, OXA1L, KIF3A, FCF1, RPL7A, TNIP1, IL2, STX2, CYBB, NDUFS5, GRIK3, SMAD2, TUBB2A, NDUFS1, TICAM2, NCKAP1, RIOK1, HSPA2, FBXL5, NUP214, CCT2, TRAF2, RPP40, FMNL2, CD40, SRC, GTSE1, LZTFL1, CENPE, CCNE1, CEP131, OPRD1, KCNJ3, VTI1A, TNNT1, BRMS1, PSMC1, GTF3C1, HIP1R, FEN1, CAMK2G, ITGA2, CASP8, MT-ND3, INTS11, PPP1R13B, NDUFB10, ZFYVE9, TAF8, TAF1C, NXT2, MYH11, DCAF6, NDUFA2, TFG, EIF4G3, AHR, ELOC, PCBP2, SMURF2, ZRSR2, PPP2R1A, RAF1, MAPK14, MT-ND2, MRPL48, RELB, IRAK4, MT-ND6, MRRF, PKD2, ABI2, CSF2RA, FAS, IL6ST, GP5, MRPS2, RNF19B, TCP1, PREB, MIS18BP1, GRIK1, CCNG1, DNAJA1, MRPS5, COG4, ABRAXAS2, KREMEN1, FGFR2, ETV4, ELOA, CAPZA1, CPSF7, MEF2C, AP1S2, RPS15, NBR1, STON1, EIF2S3, RPP21, SHC1, MRPS30, NDUFAF4, DDX20, COPG1, CDKN2D, SNX3, PRICKLE2, E2F5, TBC1D7, WIPF3, SNRNP70, SH3RF1, VAMP2, TBC1D14, ASB2, SCMH1, DDB1, FYTTD1, MAP3K7, LTA, ANAPC11, TAX1BP1, SGO1, NDUFC1, EIF3K, PPID, TRRAP, CFL1, BLM, INO80, USP28, RBL2, IL7, NLRX1, KMT2E, GTF2H2, PTHLH, PRPF19, THOC6, CD55, ITGB1, PSPN, ATXN7, SNW1, LSM11, SMAD5, PROCR, CCP110, ERBB4, MED6, COPS7B, GIPR, MTRF1L, EFTUD2, TBK1, EIF2B5, CALCA, TP53, NTF4, PACSIN1, ADM, CHCHD1, F2RL2, GRIK2, RRP7A, CCNB1, CYLD, IL5RA, MEAF6, MRPL20, FBXW8, SRSF3, TMOD4, RAB3IP, NUMB, PTPRA, HDAC3, POLR3GL, UBE3D, MRPL40, FKBP4, IFT74, CCAR2, TCF3, CAPZA3, FRS3, SF3B4, PSMD3, BRCC3, SEL1L, CNKSR1, MRPL28, PCGF6, SOX2, CENPP, RPL21, POLR1C, STX18, WRN, RAB6B, VPS54, CSTF1, NCF1, RPS3A, DYNC1I1, BMP2, KPNB1, AXIN1, NUP85, VDR, TSC22D3, TLE2, NFKB1, BICD2, AP3B1, AGER, IFT140, TRIM33, GNAI1, DNM2, FBXL16, HNRNPD, ICE1, PFN1, CDK8, IL9, VAMP7, PSMA5, SNU13, USP46, DOK1, COPG2, TRA2B, EFNB3, SNX18, TAB1, CRLF2, ANAPC4, GNA13, PPP2CB, KIF3C, BOC, WNT9A, SNAP23, TLR4, GRIK4, LSM5, MRPL44, LINGO1, SNRPC, PSMC3, MBD3, DCAF10, NUP98, UBE4A, KAT6A, WNT2B, FN1, LDB1, ARHGEF11, FZD6, BTK, LAMA1, SPRED1, KLHL3, GTF3C6, PELI3, BRD7, TMED9, APOC3, IL2RA, ZW10, BMI1, OFD1, RUNX3, HSP90AB1, GIP, TLE4, ARPC4, CPAP, TAF7L, IFNAR2, KLB, PNKP, NUP160, VPS35, MRPL12, NSFL1C, HBS1L, RSU1, PHAX, POLR2E, SEMA3A, NUB1, RPL3, UBE2A, MED23, MRPL17, MED7, ROR2, FGF20, OTUB1, ZFPM2, TNFRSF1B, PLCG1, PRKCA, NCBP1, BAP1, LNX1, PIAS1, BARD1, LSM8, PRCC, PCM1, GTF2F1, EPHB3, RAB11B, UPF3A, TAF1, KIF17, ACAD9, PQBP1, ARRB1, ERCC8, SYN1, PMF1, CDC23, SNAPC3, AP4B1, CLIP1, CTNNB1, KIRREL3, PTPN6, DLG2, CHML, NDUFA8, OTULIN, RUNX2, TTC8, XPO5, TULP3, CCNC, IL33R, BTC, NUP153, IFT88, CD46, UBE3B, SKIC3, GNAQ, UBE2V2, PEA15, CTDP1, HERC4, C3, AR, CD81, RPS3, CETN2, TUBGCP2, GRB7, MRPL33, KDELR3, AUTS2, FGF9, NUP188, GRIN2B, INTS2, SAR1A, ACTR10, TCAP, TNIP3, MRPS24, BIRC2, BCL10, VEGFC, NDUFAB1, TMED2, ERCC1, RHOBTB3, PRPF31, ACTR2, ARPC1B, AZI2, LMAN1, SMG5, SPRY2, PKN3, RAB10, EXOC6, ANAPC13, CDK9, GNG2, SEC23IP, RNPS1, AEBP2, CAT, FBXO2, MLLT1, EIF4E3, ZWILCH, INIP, SH2B1, LEO1, LIN37, THOC7, TAB3, BTRC, TAF5, MAP3K1, AHI1, H2AC15, MRPL49, SMARCD3, DHX15, MRPL10, CDC5L, IGF2R, FAAP100, UBE2D2, TRAPPC1, KCNJ5, PPIL2, GATA3, BBS4, RAD18, CDC73, MSL2, KPNA1, FANCB, DHX16, NGLY1, MRPS10, PDCD10, DNMT3B, PABPC1, RAP1A, USP7, NME7, DIS3, SNAPC2, HIP1, LAMB1, ARPC2, EZH2, SOCS6, PPIL3, CENPU, ANAPC7, ADORA2A, GLG1, RPS23, GNB3, SMARCB1, STAT2, LY96, KRIT1, TRAPPC9, PTPN1, FGF23, DCUN1D1, NABP2, UBE2G2, SLX4, WNT2, FBXW9, ERBB2, EIF3I, PTH2R, RHOU, CCND2, H3-3A, MAPKAPK2, AP1S3, SMAD3, TUBG2, CASK, IL13RA1, MAP1LC3B, MRPS27, PLXNA1, EXOSC4, BABAM1, PSME3, SYMPK, PDS5B, COG7, GEMIN6, NCOR1, ACVR2B, CENPO, FBXO9, LAMC3, RAMP3, PYM1, PDGFRA, USP21, POLR3E, PDGFB, LIN9, DLGAP3, ACTG1, VEGFD, CDH3, AP1B1, EXOC7, KLHL2, GRB10, RBCK1, TIMELESS, NECAP2, NUDC, PSMB3, DYNLL2, TNNI1, RAD23A, LTV1, IL10RA, NSF, EIF1AX, INTS5, GTF2A2, MT-ND5, UBE2G1, DNMT1, PIP5K1C, PLXNB1, BRPF3, NDUFA10, USP18, H2AC18, CSNK2A1, IL1B, HDAC1, PARVB, CAB39L, POLR2J, SORBS3, RBSN, AAK1, UTP3, POLR2I, NUP107, EIF3A, WNT8A, IFT57, SGO2, CDH4, DKK1, UBE2J1, NPHP4, MRTFA, SEMA6D, POLR3G, CNKSR2, PCSK9, SORT1, CREB1, EIF3L, POLR2C, PARP1, UBE2V1, POLD1, FZR1, SRSF11, PSMD14, IAPP, INTS7, NDUFA5, EIF4G1, CUL3, GTF2B, IFT81, SEC31A, FAAP24, LRFN1, IGFBP6, ITGB1BP1, BBS10, MAPKAPK3, ITGA5, MCFD2, TUBA4A, E2F6, TFDP2, DYNC2I2, CTR9, DDX6, PYGO1, RPS28, TMOD1, PSMA6, IL15, MAU2, SMNDC1, CCT8, RPP25, TAF1A, POLR1E, LAMC1, EME2, CSF2, MRPL38, INTS14, CLTB, TSLP, RAD51AP1, WNT3A, HNRNPH2, PTH1R, POLR3F, IFT38, U2AF1, HBEGF, CAND1, TRADD, ERBB3, UBXN1, STX5, RAN, RAB3A, USP12, MRPL39, RFC4, VAMP8, DYNLL1, MYH7, POLD3, SMAD7, ACAA1, ORC5, EP300, NF1, WDTC1, GRAP2, SENP8, TAF3, SYT1, LIMS1, CALCR, RRP9, H2BC1, RPS11, IGFBP2, CDC45, ASAP1, UBE2F, PHYH, KMT2B, F2RL3, KIF24, ACTA2, FZD5, POLR3H, WNT11, TFRC, DDX47, CUL7, CDK4, PHC3, SCAP, DPY30, FBXL20, FIP1L1, KRAS, APC, VCL, GNB5, SERPINE2, CRTC2, DYNLRB1, GOLGB1, MED25, KRR1, SGF29, RHOV, SEH1L, USP44, JAK3, CFB, EPS15L1, SEC24A, SH2B3, XPOT, MRPL4, RNF40, PHF19, PSMC6, REPS2, SAE1, COG2, ERAL1, NELFB, LRP6, FGFBP1, TEAD1, VAMP4, GNG11, NOP56, PLXNA2, RBL1, LRP5, SIAH2, KIRREL1, RAB8A, CUL2, KNL1, HDAC2, RHOQ, CBX4, EIF3E, KANSL1, TDG, ERCC2, LIN7B, GNA15, H2AC21, LGI3, PDCD11, TCF7L2, MED18, NDC80, DAAM1, CDH17, SMO, UBE2D4, POLR2L, ATG12, RAMP1, RAB1A, WWTR1, TSPOAP1, XRCC2, POLR1B, DNAJB1, RHOC, CWC25, PALB2, GNAT2, HAUS8, PSMC5, PINK1, NTRK3, COG6, STX1A, MRPL19, MRPS31, KIT, RHOJ, CD8B, RNF2, RCL1, RIMS1, RHOD, NDUFB3, ARID1A, NTRK2, CEP192, CWC22, POLR1F, GOLGA5, YWHAB, RTKN, DLGAP4, INSR, EIF4A1, RAB33A, EAF2, SUPT6H, SNRPF, CENPH, EIF3M, SPRY1, AP2M1, TAF12, GOSR1, MAGOH, SKIL, MUS81, UBE2E2, SNRPG, RALGDS, BCL9, REV1, PPP2R5D, SEC24B, APBB1IP, UBXN7, TMEM216, ACVR1C, SNX9, RASA1, TPD52, IRF9, HNRNPC, PARP2, RPS26, CSNK1E, CSNK2A2, DDX52, TCF4, DBF4, WDR77, ARF6, BRCA2, TLR3, MYL1, IMP4, SH3GL1, ISG15, FANCD2, HNRNPUL1, POLR2G, STAM2, SUPT16H, CEP250, OSM, KAT2B, TNFRSF1A, EIF4A3, POLE, DYNC1LI2, PCF11, FUNDC1, CDK13, ACTL6B, CHERP, RAB31, RILP, DCUN1D5, ANAPC10, CDK6, LSM2, NXT1, VAV2, APEX1, TAS2R40, SNAPC5, PPP2R5B, EIF2B2, BRAF, LRFN2, HECTD3, RAB11A, TNKS, DKC1, TTC21B, STX4, GAK, MRPS6, YKT6, DYNC1LI1, PIK3CA, CYFIP1, RPA3, OPN1SW, DDX46, MKS1, CUL9, EPAS1, NLGN1, MYOD1, ADAM11, SERPINE1, C2, RAB5A, PLCG2, OPRK1, COPS8, CUL5, ASB9, PHC2, VCP, PLK1, ANP32A, RB1, MLH1, RHOF, PTCH1, CENPQ, TNNC1, HNRNPH1, KCNJ2, PSMD9, GLMN, SLAMF1, BET1L, NCOA2, USP1, PEX14, PTCD3, SYNJ2, POLDIP3, DCP2, KHSRP, GRM6, FCHO1, MSL1, VPS26A, DMP1, INTS4, GJA1, SRSF1, CWC27, KCNJ9, PPIE, GOLGA2, SPDL1, PSME4, BBS7, CFH, RPRD1A, ARL1, USP8, PPP5C, GNA11, DCLRE1B, GTF2H1, PSMA2, NSL1, TBL3, SIRT1, CUL1, CDC27, FBXL12, SRRM2, MAD2L2, FCHO2, MCM10, CHD3, CFI, ACTL6A, PHC1, NDUFB7, STAG1, FGF3, MAPK1, MRPL42, RBM22, PEX1, SF3A1, GRK2, MED17, BAZ1B, ABI1, CD2BP2, KLHL20, MAP3K3, IL15RA, UTP15, IKBKB, ASXL2, PPIH, LAT, ERCC6L, GNA12, STK25, CEP83, CBX5, NDUFB1, TPR, GCG, FRS2, EME1, MED1, NDUFV3, NTRK1, MRPL21, MED4, PEX12, APOA4, RAD51, MRPL16, ZWINT, UTP20, MRPS25, CD19, TCF7L1, POLA1, RHOH, XIAP, NXF2B, ROCK2, NABP1, CSTF2T, SMAD6, PRICKLE3, POLD2, KLHL12, NUP37, COPS4, WASF3, NEDD1, PRPF40A, TFDP1, SMG7, RPL27, FGF19, IRF7, EPHB4, STX17, OSMR, MAP2K2, MRPS7, NCK1, DLG3, CD86, KIF14, BMPR2, FUS, WDR33, HNRNPL, CCNK, ADORA1, TMEM126B, MRPL43, PLAUR, MYBPC3, CHD1L, BAIAP2
Column: 12859_2022_4598_MOESM7_ESM.xlsx-ppi_pred_suppl_dataset_5_pig-Please_note_that_further_validation_should_be_undertaken_before_the_practical_use_of_these_predictions; 12859_2022_4598_MOESM7_ESM.xlsx-ppi_pred_suppl_dataset_5_pig-Unnamed_1
Caption: database. Additionally, all predicted PPIs by our cGAN model are provided in Additional files 3–**7**  Additional file 7: Dataset S5. Prediction results for Sus scrofa. Unvalidated pig PPI predictions of the cGAN model, which was trained to predict the N100 connectivity from the N90 level, then was used to produce new predictions (~ N110) from the N100 level. See the Implementation section for more details. STRING protein identifiers are mapped to preferred gene names according to information in the STRING database

Paper: PMC8858570 (part 2 of 2)
